Paper: PMC11978969
Gene lists read by software from the paper's tables and supplementary files (Rummagene). Names were converted to human gene symbols, whatever the organism studied; row order is not kept.

Column: 41467_2025_58157_MOESM1_ESM.docx-0-Gene
Genes (6): CAPN6 CD163 KISS1 PAPPA2 PSG11 XAGE2
